Paper: PMC10832281
Gene lists read by software from the paper's tables and supplementary files (Rummagene). Names were converted to human gene symbols, whatever the organism studied; row order is not kept.

Column: mmc4.xlsx-S12-Supplementary_Table_S12
Genes (86): CD19, PBX1, SERINC3, SF3B1, BLK, OCIAD2, TATDN1, SAMD9L, HCK, USP49, NPTN, RSAD2, DYRK1A, ZNF682, LAGE3, N4BP2, EBF1, OAS3, AQP9, ZNF14, TRIM33, BCLAF1, OCIAD1, VHL, HERPUD2, OR2W3, MX1, POU2AF1, NUP214, MBOAT7, SIRPA, SLA, PHC2, TNS1, RO60, SP3, CD72, GRB2, FCRLA, MCTS1, TENT2, SLK, CD79A, MCL1, SAE1, SLC4A1, NIBAN3, DDX24, ZFAND5, IL17RD, BLZF1, PPP3CA, IFIT2, TMEM167A, HERC5, SNCA, SERPING1, AFF3, HNRNPK, SRP54, IRF7, EPB42, EPSTI1, TSEN34, SNRPD2, WIPF1, IFIT1B, ROCK1, NOP53, HIF1A, DTWD2, NLRP8, BIN1, GMPR, RIGI, CD164, PLEKHB2, C5AR1, SELENBP1, LIME1, DMC1, PTPRC, VPREB3, IMP3, TMED4, JAML

Column: mmc4.xlsx-S20-Supplementary_Table_S20; mmc4.xlsx-S20-Unnamed_7
Genes (75): IFITM3, FCGR1A, TYK2, OASL, IP6K2, ITGA4, FCGBP, MYD88, HFE, OAS2, IL17RA, IRF2, STAT1, JCHAIN, IFI35, RNASEL, ITGAL, IFI27, CCL28, FCAR, IGHMBP2, OAS1, XAF1, BST2, GBP2, IFITM1, PSMB8, ICAM1, IRF7, ADAR, IRF9, SP100, SIGLEC9, ITGB7, AOC3, ISG15, FCER1G, MX1, OAS3, SIGLEC10, FCGR3A, FCGRT, ITGB1, IFIT2, FCER1A, MX2, IFI6, IRF5, IFNAR1, CX3CR1, IRF3, IRF1, JAK1, IFIT1, CDH1, IRF8, STAT2, CXCR3, IFITM2, IRF4, EGR1, FCGR3B, IFNAR2, ISG20, RSAD2, FCGR2A, FCGR2C, FCER2, IFIT3, CCR7, ITGAE, CCR10, SAMHD1, FCGR2B, CXCR4
